Paper: PMC12517676
Gene lists read by software from the paper's tables and supplementary files (Rummagene). Names were converted to human gene symbols, whatever the organism studied; row order is not kept.

Column: tmh-2025-0052-0005-547985.nxml-Table_1-Glycoprotein
Genes (5): CD109, GP9, ITGA2, ITGA2B, ITGB3
